Paper: PMC10570999
Source: Rummagene, which extracts columns of genes from supplementary tables. Genes are given as human symbols even where the study used another organism, and not in the table's order.

Column: uxad032.nxml--CD_molecule
Caption: the terms “ankylosing spondylitis” and/or “AS” indicated the exact clinical assessment criteria for AS (**Table 1**)  Publications on co-signaling molecules in AS summarized in this review regarding the immune checkpoint signals investigated. Molecules not displayed did not give any hit regarding applied search criteria. Numbers indicate references cited–B7.1B7.2OX404-1BB4-1BB ligandCTLA-4CD40 ligandLAG3B7-H3ICOSPD-1TIM-3B7-H4
Genes (15): CD27, CD276, CD28, CD40, CD40LG, CD80, CD86, CTLA4, HAVCR2, ICOS, LAG3, PDCD1, TNFRSF4, TNFRSF9, TNFSF9

Column: uxad032.nxml--Synonym
Genes (8): CD276, CD80, CD86, CTLA4, ICOS, LAG3, TNFRSF4, VTCN1

Column: uxad032.nxml--Subpopulation
Genes (6): CD14, CD19, CD27, CD4, CD5, CD8A
